Paper: PMC4482424
Source: Rummagene, which extracts columns of genes from supplementary tables. Genes are given as human symbols even where the study used another organism, and not in the table's order.

Column: pone.0130934.s002.xls-Sheet1-Unnamed_6
Caption: annotated sex-specific genes were several that, in humans, are located on the X chromosome (**S2 Table**)  Probes differentially expressed between males and females (annotated probes listed only).(XLS)  Click here for additional data file
Genes (16): ANKRD1, APOB, CD163, EIF1AX, ESF1, FBN1, MYOM1, NEB, OBI1, PRG4, S100G, SERPINA1, TRDN, TTN, TXLNG, USP9X
